Gene lists read by software from the paper's tables and supplementary files (Rummagene). Names were converted to human gene symbols, whatever the organism studied; row order is not kept.

Genes (15): NTRK1 WTAP SMAD3 TGFBR2 APP YTHDF2 ZEB1 ALKBH5 SMAD2 FTO TGFB2 ELAVL1 METTL3 METTL14 XPO1
Column: 41698_2019_85_MOESM1_ESM.docx-0-Gene_1
Caption: expression datasets comprising a total of >9000 patients across 13 cancer types (Table 1, **Supplementary Material and Methods**)  Supplementary Material

Genes (15): TGFB2 WTAP FTO SMAD2 NTRK1 ALKBH5 SMAD3 XPO1 ZEB1 TGFBR2 METTL3 ELAVL1 METTL14 YTHDF2 YTHDF1
Column: 41698_2019_85_MOESM1_ESM.docx-0-Gene_2
Caption: expression datasets comprising a total of >9000 patients across 13 cancer types (Table 1, **Supplementary Material and Methods**)  Supplementary Material

Paper: PMC6494854
